Paper: PMC9364728
Gene lists read by software from the paper's tables and supplementary files (Rummagene). Names were converted to human gene symbols, whatever the organism studied; row order is not kept.

Column: mmc1.xlsx-Table_S1-Unnamed_2
Caption: Supplementary data 1
Genes (1137): ABCB1, ABCB4, ACAD8, ACADM, ACAT1, ACLY, ACO2, ACTB, ADA, ADA2, ADH1A, ADIPOQ, ADPRH, ADSL, AGER, AGRP, AICDA, AIRE, AK2, AK6, AKR1A1, AKR1B10, ALB, ALG11, ALG12, ALG14, ALG6, ALKBH3, ALX4, AMBRA1, ANXA1, ANXA2, ANXA6, AP1S2, AP3B1, AP3M1, AP4E1, AP4M1, APBB1IP, APCS, APH1A, APH1B, APOA1, APOBEC1, APOBEC3F, APOE, APOH, APP, AQP1, AR, ARCN1, ARF1, ARG1, ARHGEF2, ARHGEF7, ARMH1, ARNT2, ARSA, ARTN, ASCC1, ASCL3, ASRGL1, ATG14, ATG16L1, ATG5, ATG7, ATG9A, ATM, ATMIN, ATP12A, ATP4A, ATP6AP2, ATP6V0A1, ATP6V0A2, ATP6V0A4, ATP6V0D1, ATP6V0D2, ATP6V1F, AURKB, AZIN1, B2M, BCL10, BCL2, BECN1, BGLAP, BHLHA9, BHLHE22, BLVRB, BLZF1, BMP1, BPIFB1, BRD4, BTBD8, BTD, BTK, BUB1B, C3, C4A, C5, C5AR1, CA6, CABIN1, CALCA, CALR, CAMP, CANX, CAP1, CAPN14, CARD9, CARMIL2, CARTPT, CASD1, CASP1, CASP12, CASP3, CASP6, CASP7, CASP8, CASP9, CASR, CAT, CAV1, CBLB, CBLIF, CCK, CCL11, CCL17, CCL2, CCL20, CCL22, CCL24, CCL26, CCL27, CCL3, CCL4, CCL4L1, CCL5, CCL8, CCR1, CCR2, CCR3, CCR4, CCR5, CCR6, CCR7, CCR8, CCRL2, CD101, CD14, CD19, CD1C, CD2, CD207, CD209, CD247, CD27, CD300LF, CD34, CD3D, CD3E, CD4, CD40, CD40LG, CD44, CD5, CD52, CD63, CD69, CD79A, CD80, CD82, CD83, CD86, CD8A, CD9, CDC37, CDC42, CDH1, CDH15, CDH2, CDK1, CDK8, CDK9, CDKN1A, CDKN1C, CDKN2A, CDKN3, CDSN, CEACAM5, CEL, CELSR1, CELSR2, CES4A, CFAP410, CFB, CFH, CFP, CFTR, CGA, CHD7, CHEK1, CHIA, CHIT1, CHRM3, CIITA, CKAP2L, CLEC12A, CLEC1A, CLEC4D, CLEC4E, CLEC6A, CLEC7A, CLPSL2, CLU, CNBP, COL1A1, COL4A1, COL6A1, COL6A2, COMT, CORO1A, COX8A, CP, CPM, CPS1, CR1, CRAT, CREB1, CREBBP, CRELD1, CRHR1, CRHR2, CRP, CSF1, CSF2, CSF3, CSF3R, CSN1S1, CST1, CST2, CTHRC1, CTLA4, CTNNB1, CTSC, CTSD, CTSG, CTSL, CX3CL1, CX3CR1, CXCL1, CXCL10, CXCL11, CXCL13, CXCL14, CXCL2, CXCL5, CXCL8, CXCL9, CXCR1, CXCR2, CXCR3, CXCR4, CXCR6, CYB5R3, CYBA, CYBB, CYCS, CYP11A1, CYP17A1, CYP1A2, CYP21A2, CYP2C19, CYP2C9, CYP3A4, CYP3A5, CYP51A1, DAAM1, DAAM2, DAXX, DBF4, DBT, DCLRE1C, DCP2, DDC, DDX56, DDX6, DECR1, DEFA1, DEFA1B, DEFA3, DEFA5, DEFA6, DEFB1, DEFB103A, DEFB103B, DEFB104A, DEFB109B, DEFB4A, DENND2B, DES, DHFR, DHODH, DHPS, DKK1, DLAT, DMXL1, DNAH8, DNASE1, DNPEP, DOCK8, DOP1A, DPM1, DPP4, DSC1, DSG1, DSG4, DUSP19, DVL3, DYRK1A, DYRK3, EBNA1BP2, ECE2, EDAR, EDN1, EEA1, EFNB3, EGFR, EGLN2, EIF2B4, ELANE, ELF3, ELK3, ELN, EMP1, ENO1, ENPP1, ENPP3, EOMES, EPAS1, EPB41L3, EPG5, EPHA2, EPHB6, EPO, EPPIN, EPRS1, EPX, ERAP2, ERCC6, ERG, ERN1, ERVW-1, ESR1, ESR2, ETFA, EZR, F2, F3, F8, FAS, FASLG, FBN1, FBP1, FBXO15, FBXW4, FCGR1A, FCGR2A, FCGR2B, FCGR3A, FCGR3B, FCN1, FCN2, FCN3, FCRL3, FDFT1, FER, FERMT1, FERMT2, FERMT3, FGA, FGB, FGF1, FGF10, FGF11, FGF16, FGF17, FGF18, FGF22, FGF23, FGF3, FGF4, FGF7, FGF8, FGF9, FGFR1, FGFR2, FGFR3, FGFR4, FKBP1A, FLG, FLT1, FLT4, FN1, FNTB, FOS, FOXA2, FOXD3, FOXN1, FOXP3, FRS2, FSCN1, FUT2, FUT4, FXYD4, FYN, FZD6, G6PD, GABARAP, GABARAPL1, GABARAPL2, GAD1, GAD2, GAL, GALK1, GALT, GAPDH, GATA2, GATA6, GDF5, GFI1, GGT1, GHR, GLA, GLRX3, GM2A, GMPS, GNA11, GNA12, GNE, GNG10, GNLY, GNPDA1, GNPNAT1, GOLPH3, GOPC, GORASP1, GORASP2, GPD1, GPHA2, GPI, GPR174, GPT, GPX1, GSC, GSX1, GUSB, GYPA, H2AC18, H2AC21, H2BC21, H3C1, H3C10, H3C11, H3C12, H3C2, H3C3, H3C4, H3C6, H3C7, H3C8, HACD1, HADH, HADHA, HAMP, HAX1, HBB, HBG2, HDAC1, HDAC2, HDAC6, HDAC9, HIF1A, HIRA, HK2, HLA-A, HLA-DQA1, HLA-DQB1, HLA-DRA, HLA-DRB1, HLCS, HMGB1, HMGCR, HOXA3, HOXC13, HOXD13, HP, HPRT1, HPS3, HRAS, HRG, HRH1, HRK, HSP90AA1, HSP90AB1, HSP90B1, HSPA1L, HSPA4, HSPA5, HSPA8, HSPD1, HTN1, HTN3, ICAM1, ICAM2, ICOSLG, IDO1, IDO2, IFIH1, IFIT2, IFNA1, IFNA2, IFNB1, IFNG, IFNGR1, IFNGR2, IFNL1, IFNW1, IGFBP1, IGFBP2, IKBKB, IKBKG, IL10, IL11, IL12A, IL12B, IL12RB1, IL12RB2, IL13, IL13RA1, IL15, IL16, IL17A, IL17C, IL17D, IL17F, IL17RA, IL17RB, IL17RC, IL17RE, IL18, IL18R1, IL1A, IL1B, IL1R1, IL1R2, IL1RN, IL2, IL21, IL21R, IL22, IL23A, IL23R, IL25, IL2RA, IL2RB, IL2RG, IL3, IL31RA, IL33, IL36G, IL37, IL3RA, IL4, IL4I1, IL4R, IL5, IL6, IL6ST, IL7, IL7R, IL9, INS, INSL3, IPPK, IRF8, IRGM, IRS4, ITGA4, ITGA5, ITGAD, ITGAL, ITGAM, ITGAX, ITGB1, ITGB2, ITIH4, JAGN1, JAK1, JAK3, JAM3, JUP, KAT2A, KCNH2, KCNRG, KDR, KIR2DL2, KIT, KITLG, KLF4, KLHL41, KLKB1, KNG1, KNSTRN, KPLCE, KPNA3, KRT17, KRT33B, KRT71, LACTB, LAMA1, LAMB1, LAMC2, LAMP1, LANCL1, LAP3, LBP, LCE4A, LCN2, LCP2, LELP1, LGALS3, LGALS7, LGALS7B, LIG4, LINC02210-CRHR1, LIPH, LMAN1, LMO2, LNPEP, LOC102723407, LPAR6, LPL, LPO, LRBA, LRRCC1, LRRFIP1, LTA, LTA4H, LTBR, LTF, LURAP1, LY86, LY96, LYN, LYPLA1, LYST, MADCAM1, MAEA, MALT1, MAP1LC3B, MAP3K7, MAPK1, MAPK10, MAPK13, MAPK14, MAPK3, MARCO, MAT1A, MAX, MBD2, MBL2, MBTPS2, MCFD2, MCM2, MCM7, MDH2, MDM2, MECP2, MGMT, MID1, MINDY4, MIOX, MLIP, MLXIPL, MMAA, MMP9, MMUT, MOCS1, MOG, MOGS, MPEG1, MPI, MPO, MPP1, MRC1, MSMB, MSN, MT-CO1, MT-CYB, MTARC1, MTF2, MTOR, MTR, MTX1, MUC1, MUC5AC, MUC5B, MUC7, MUSK, MVK, MX1, MYD88, MYDGF, MYG1, MYMX, MYRF, NAGK, NAT1, NBEAL1, NCAM1, NCF1, NCF2, NCF4, NCOR2, NCR3, NECTIN1, NEK2, NEU1, NFKB1, NFKB2, NFKBIA, NHEJ1, NLRC4, NLRP1, NLRP3, NLRP5, NLRP6, NMT1, NOD1, NOD2, NOS2, NOS3, NOTCH1, NPTN, NPTX1, NPTX2, NR2C2AP, NR3C1, NR4A2, NR5A2, NR6A1, NRG1, NTS, NUDC, NUDT10, OCA2, ODC1, OFD1, OPRM1, ORC2, ORM1, P2RX5, P4HB, PABPC4, PAICS, PAK1, PARP9, PAX1, PC, PCCB, PCK1, PCLAF, PDPN, PER2, PF4, PGD, PGK1, PGM3, PGPEP1, PHB2, PIGW, PIK3C2A, PIK3CD, PIK3R1, PIK3R3, PIN1, PIP, PITX2, PKHD1, PKN1, PKP1, PLA2G1B, PLA2G4A, PLAT, PLAU, PLB1, PLCG1, PLD1, PLEK, PLEKHA4, PLEKHB1, PLEKHM2, PLG, PMM2, PNP, PNPO, POLD1, POLG2, POMC, POMGNT2, PON1, PPARG, PPBP, PPIC, PPIG, PPP1R10, PPP1R15A, PPP1R9B, PPP2CB, PPP3CA, PPP3R1, PRCP, PRDX4, PRDX5, PRF1, PRICKLE1, PRKAA1, PRKAA2, PRKAB1, PRKACA, PRKAR1A, PRKCA, PRKDC, PRKG1, PRODH, PRPF8, PRSS16, PSAP, PSMB11, PSMD12, PSMD7, PTH, PTHLH, PTK2, PTK7, PTPN2, PTPN22, PTPRC, PTX3, PYCARD, RAB7A, RAB7B, RABAC1, RABEPK, RAC1, RAC2, RAET1G, RAG1, RAG2, RAN, RAP1A, RASGRF1, RASGRP1, RASGRP2, RASSF5, RCAN1, RCC1, RDX, RECQL4, RELA, RELB, REN, RER1, RFX1, RFX5, RFXANK, RFXAP, RGS4, RHOA, RIPK1, RIPK3, RNASE3, ROR2, RORA, RORC, RPL3, RPS4X, RPSA, RSKR, RTP3, RUBCN, S100A7, S100A9, S100B, S1PR2, SAA1, SAA4, SAGE1, SAXO6, SCARF1, SCD5, SCGB1A1, SCRIB, SCT, SCX, SEC14L1, SEC24B, SECISBP2L, SELE, SELL, SELP, SELPLG, SEPSECS, SERPINA1, SERPINB6, SERPINC1, SERPINH1, SETD1A, SFTPA1, SFTPA2, SFTPB, SFTPD, SGF29, SGMS1, SH2D1A, SHOC1, SKAP1, SKAP2, SLC11A1, SLC11A2, SLC22A1, SLC22A6, SLC27A5, SLC30A1, SLC30A10, SLC31A2, SLC32A1, SLC35A2, SLC35A3, SLC35C1, SLC35D1, SLC37A4, SLC39A1, SLC39A2, SLC5A2, SLC5A6, SLC6A1, SLC7A6, SLC9A6, SLC9B1, SLCO1B1, SLCO1B3, SLITRK3, SLPI, SLURP1, SMPD2, SMUG1, SMURF1, SNAP29, SNX14, SNX29, SOAT1, SOCS1, SOD1, SOD2, SOD3, SORBS1, SP1, SP100, SP110, SP140, SPI1, SPIC, SPRY2, SPTA1, SQLE, SQSTM1, SREBF1, SRF, SRM, SRSF7, SRXN1, STAT1, STAT2, STAT3, STAT5A, STAT5B, STAT6, STATH, STK4, STS, STX17, SUOX, SUPT5H, SYK, SYT1, TACR2, TAGAP, TAP1, TAP2, TAT, TBX1, TBX4, TCIRG1, TDRD6, TECPR2, TEPSIN, TES, TF, TFRC, TG, TGFB1, TGFBR1, TGM2, TH, THBS1, TICAM1, TIRAP, TLN1, TLR1, TLR10, TLR2, TLR3, TLR4, TLR5, TLR6, TLR7, TLR9, TM7SF2, TMEM165, TMEM185B, TMEM54, TMPO, TMPRSS5, TNF, TNFRSF10A, TNFRSF13B, TNFRSF13C, TNFRSF17, TNFRSF18, TNFRSF1A, TNFRSF1B, TNFRSF25, TNFRSF8, TNFRSF9, TNFSF13, TNFSF13B, TOP1, TP53, TP53BP1, TP63, TPH1, TPH2, TPMT, TPO, TPSAB1, TRA, TRAF1, TRAF3, TRAF3IP2, TRAPPC10, TREH, TREM1, TRIM21, TRIM22, TRIM24, TRIM62, TSGA10, TSHR, TSLP, TTR, TUBB, TXN, TYK2, TYMS, TYRP1, UAP1, UBASH3A, UBASH3B, UBE2D2, UCP2, UGCG, UGGT1, UGT1A1, UGT1A10, UGT1A3, UGT1A4, UGT1A5, UGT1A6, UGT1A7, UGT1A8, UGT1A9, UMODL1, UMPS, UNC13D, UNG, VANGL2, VAV1, VCAM1, VCL, VCX, VEGFA, VIM, VMA12, VNN2, VPS41, VPS45, VPS4B, VTN, WAS, WASL, WDHD1, WDR1, WDR45, WIPF2, WNK1, WNT1, WNT11, WNT4, WNT5A, XPNPEP1, XPO1, XRCC4, XRCC5, XRCC6, XYLT2, YAP1, ZAP70, ZC3H12A, ZDHHC8, ZEB2, ZFP1, ZHX2, ZMPSTE24, ZNF2, ZNF341, ZSCAN9

Column: mmc1.xlsx-Table_S2_R1-Official_Symbol_Interactor_B
Caption: Supplementary data 1
Genes (357): ABCB1, ACADM, ACAT1, ACLY, ACTB, AK2, AKR1A1, ALB, ALG11, ALG14, ALG6, ANXA1, ANXA2, ANXA6, AP1S2, AP3B1, AP3M1, AP4E1, AP4M1, APH1A, APP, ARF1, ASRGL1, ATG9A, ATM, ATP12A, ATP6AP2, ATP6V0A1, ATP6V0A2, ATP6V0D1, ATP6V1F, B2M, BLVRB, BLZF1, BMP1, BRD4, BUB1B, C5, CALR, CAMP, CANX, CAP1, CARD9, CASP3, CASP7, CASP8, CAT, CAV1, CD2, CD207, CD209, CD27, CD40, CD44, CD83, CDC37, CDC42, CDH1, CDH2, CDK1, CDK9, CDKN2A, CDSN, CEACAM5, CELSR1, CELSR2, CLU, CNBP, COL6A1, COMT, CPS1, CRAT, CRELD1, CTNNB1, CTSC, CTSD, CTSL, CXCL5, CYB5R3, CYBA, CYCS, CYP51A1, DAAM2, DBT, DDX6, DECR1, DES, DHFR, DHPS, DLAT, DMXL1, DNPEP, DPM1, DPP4, DSG1, DVL3, DYRK1A, EBNA1BP2, EEA1, EFNB3, EGFR, ELF3, ENO1, ENPP1, EPB41L3, EPHA2, ERN1, ETFA, EZR, F2, FAS, FBN1, FDFT1, FERMT1, FERMT2, FGA, FGB, FGFR1, FKBP1A, FLT4, FN1, FRS2, FSCN1, FZD6, GABARAPL2, GALK1, GAPDH, GGT1, GLA, GLRX3, GMPS, GNPDA1, GOPC, GORASP1, GORASP2, GPI, GPX1, GUSB, HADH, HADHA, HAX1, HBB, HDAC2, HIRA, HLA-A, HLCS, HMGB1, HMGCR, HP, HSP90AA1, HSP90AB1, HSP90B1, HSPA1L, HSPA4, HSPA5, HSPA8, HSPD1, IFIH1, IFIT2, IFNGR1, IGFBP2, IKBKG, IL13RA1, IL17RA, IL18R1, IL31RA, IL6ST, ITGA5, ITGB1, JAGN1, JAK1, JAM3, JUP, KIT, LACTB, LAMB1, LAMC2, LANCL1, LAP3, LGALS3, LMAN1, LNPEP, LRBA, LTA4H, LTBR, LYN, MAP1LC3B, MAP3K7, MAPK1, MAPK13, MBL2, MCFD2, MCM2, MCM7, MDH2, MECP2, MID1, MOGS, MPP1, MRC1, MSN, MT-CYB, MTR, MTX1, MUC5AC, MVK, MYRF, NBEAL1, NCAM1, NCF2, NEU1, NFKB1, NOTCH1, NPTN, NPTX1, NR5A2, NRG1, NTS, NUDC, OCA2, OFD1, P4HB, PABPC4, PARP9, PC, PCCB, PGD, PGK1, PHB2, PIGW, PIK3C2A, PIK3R1, PIK3R3, PIN1, PITX2, PLA2G4A, PLAT, PLAU, PLD1, PMM2, PNP, POLD1, PPIC, PPIG, PPP1R15A, PPP1R9B, PRCP, PRDX4, PRDX5, PRKAA1, PRKACA, PRKCA, PRKDC, PRPF8, PSAP, PSMD12, PSMD7, PTK7, PTPN2, PTX3, RAB7A, RABAC1, RAC1, RAC2, RAN, RAP1A, RCC1, RDX, RER1, RFX1, RHOA, RIPK1, ROR2, RPL3, RPS4X, RPSA, SCD5, SCRIB, SEC24B, SECISBP2L, SEPSECS, SERPINB6, SERPINH1, SFTPD, SGMS1, SKAP2, SLC30A1, SLC35A2, SLC37A4, SLC5A2, SLC5A6, SLC7A6, SLC9A6, SMPD2, SMURF1, SNAP29, SNX14, SOAT1, SORBS1, SP100, SQLE, SQSTM1, SREBF1, SRM, SRSF7, SRXN1, STAT1, STAT5B, STAT6, STK4, STX17, SUOX, SYT1, TAP1, TAP2, TCIRG1, TES, TFRC, TGFB1, TGFBR1, THBS1, TICAM1, TLR2, TLR4, TLR6, TMEM165, TMPO, TNFRSF10A, TNFRSF1A, TOP1, TP53, TP53BP1, TRAF1, TRAF3IP2, TRAPPC10, TYMS, UGCG, UGGT1, UMPS, UNG, VANGL2, VCL, VIM, VMA12, VPS41, VPS45, WASL, WDR1, WNK1, XPO1, XRCC5, XRCC6, XYLT2, YAP1, ZDHHC8, ZFP1, ZMPSTE24
